Paper: PMC6864077
Source: Rummagene, which extracts columns of genes from supplementary tables. Genes are given as human symbols even where the study used another organism, and not in the table's order.

Column: 41598_2019_Article_53370.nxml--Gene_symbol
Caption: subset of genes regulated by CBX2.1 and CBX2.2 (as shown in Tables 2 and **3**)  RNA-seq Genes regulated by CBX2.1 and CBX2.2CBX2.1 TargetsANGPTL4CYP19A1DMRT1EMX2ESR2KISS1BMP2LHX4POF1BFSHRCBX2.2 TargetsTEX14BMP10MAP3K15HOXA13
Genes (14): ADGRL2, ADTRP, ATP6V1H, CBX2, EPS8L3, GRHL2, LMNB1, MYC, PCDH9, RCBTB2, RHO, TRPC7, TTC39C, YTHDC1

Column: 41598_2019_Article_53370.nxml--Gene_symbol_1
Genes (15): ACTA2, ANGPTL4, CBX2, COL3A1, CYP19A1, DNASE1L2, ESM1, HPCAL4, MS4A4E, NICOL1, NYNRIN, PLIN2, PSMA1, SHANK1, UQCR11

Column: 41598_2019_Article_53370.nxml--Unnamed_0
Genes (14): ANGPTL4, BMP10, BMP2, CYP19A1, DMRT1, EMX2, ESR2, FSHR, HOXA13, KISS1, LHX4, MAP3K15, POF1B, TEX14
